Source: Rummagene, which extracts columns of genes from supplementary tables. Genes are given as human symbols even where the study used another organism, and not in the table's order.

Genes (6): GNA11 BRAF GNAQ KRAS MAP2K1 NRAS
Column: 12885_2017_3149_MOESM1_ESM.docx-0-Gene

Genes (5): GNAQ KRAS BRAF GNA11 NRAS
Column: 12885_2017_Article_3149.nxml--Gene
Caption: and literature searches, and included seven genes important in melanoma tumorigenesis (Fig. 2, Table **1**)  Summary of custom Ampliseq gene panel for melanoma, including common driver mutations in BRAF, KRAS, NRAS, MEK, GNAQ, and GNA11BRAFGNAQGNA11NRASc-KITKRASMEK1/MAP2K1

Paper: PMC5322598
